Paper: PMC10333517
Source: Rummagene, which extracts columns of genes from supplementary tables. Genes are given as human symbols even where the study used another organism, and not in the table's order.

Column: Table4.XLSX-slope_ratios-gene; Table4.XLSX-mouse-pig_comparison-gene
Caption: Click here for additional data file
Genes (165): MANF, MICAL1, COPRS, MAPK6, INHBA, SMARCA2, DUSP2, PLEKHM1, AMACR, NPC1, SNX10, PPA1, RND3, SLC17A5, OTULINL, SOCS1, MMP9, TTC39B, TOP1, TFDP2, PARP9, MARCKS, SLC46A3, XRN1, TIPARP, IL10, PIM1, NFKBIZ, HHEX, ARHGAP4, TRAF3IP2, TNIP1, ZC3HAV1, RNF19A, CD53, RRAGD, CDKN2C, YPEL3, VCAN, LPXN, CGAS, CCRL2, PCGF5, NR3C1, CMPK2, IRF1, FRMD4B, PARP11, RYBP, SRGN, IL1A, NAMPT, ARRDC3, NFKBIA, LDLRAP1, SERPINB8, CCL4, CCL20, CSRP2, ACSL1, CSRNP1, SLAMF1, RNF19B, STAT3, PSMA6, FMR1, TXNIP, CBLB, ST6GAL1, CXCL9, MAFB, TMEM51, ATP10A, CD274, CBX8, TRIM25, CCDC34, CCNG2, FAS, PLK2, TNFSF15, NBR1, RND1, IFNB1, LPAR6, TNFAIP6, TFEC, PNRC1, CFLAR, SAMSN1, ULK1, CD40, BAZ1A, TSLIG3C, UAP1, BIRC3, TRIM26, CAMK2G, RASGEF1B, GMNN, SKIL, PPP1R15A, REL, NFKB2, GTF2I, IL27, TAGLN2, ICAM1, PIK3AP1, PLEKHO1, SLC37A2, MEF2C, CCL2, F3, NABP1, TNFAIP3, IFI44, CXCR4, MXD4, CXCL10, NMI, NR1D2, MMP3, ARL5B, FGD4, CROT, GMPR, N4BP1, NLRP3, SLC29A3, SLAMF7, MOV10, TDRD7, RGS10, EHD1, RASA2, HMGCS1, SH3PXD2B, SERPINB2, SEMA3C, NR4A3, XPC, TNFSF10, CCL5, UQCC3, RAB32, IFIT2, ATAD1, TMBIM6, NRP2, URI1, OLR1, CA4, JAK2, MXD1, HDAC5, NFKBIB, TCF7L2, HBEGF, IER3, SDC4, WARS1, PRKAG2, TRA2A, NUB1
